Paper: PMC12345550
Source: Rummagene, which extracts columns of genes from supplementary tables. Genes are given as human symbols even where the study used another organism, and not in the table's order.

Column: animals-15-02213.nxml-Table_3-Target_Genes_1
Genes (6): SLC2A2, SLC2A5, SLC27A4, SLC27A6, SLC1A1, SLC5A1
